Paper: PMC11254755
Source: Rummagene, which extracts columns of genes from supplementary tables. Genes are given as human symbols even where the study used another organism, and not in the table's order.

Column: 41586_2024_7567_MOESM1_ESM.pdf-1-S19
Genes (11): FAU, HTR1E, RPS20, RPS21, RPS23, RPS24, RPS25, RPS26, RPS27, RPS28, RPS29
